Paper: PMC9641162
Source: Rummagene, which extracts columns of genes from supplementary tables. Genes are given as human symbols even where the study used another organism, and not in the table's order.

Column: Table2.XLSX-DFS-Genes; Table2.XLSX-OS-Genes
Caption: Click here for additional data file
Genes (697): ABAT, ABCA3, ABCC11, ABHD2, ACOT7, ACP5, ACSL3, ACTR3, ADAM12, ADAM8, ADAMDEC1, ADCK2, ADGRB2, AHCY, ALCAM, ALDH3B2, ALG1, AMACR, ANKEF1, ANLN, ANOS1, ANXA9, AP1M2, APOBEC3B, APOBR, APOO, AR, ARF1, ARF3, ARFGEF3, ARHGAP11A, ARHGAP39, ARNT2, ARSG, ARV1, ASPM, ATAD2, ATIC, ATP1B1, ATP2C2, ATP6AP1, ATP6V0B, ATP6V1A, ATP8B1, AURKA, AZIN1, B3GALNT1, B4GALNT3, B4GALNT4, BAK1, BCAS1, BCL9, BGN, BLM, BLNK, BMPR1B, BPIFB1, BRCA1, BRCC3, BRIP1, BROX, BSCL2, BUB1, BUB1B, BUB3, BZW2, C3orf52, C4A, C5AR2, CABYR, CACNG4, CADM4, CANT1, CAPG, CAPN13, CAPN9, CAPRIN1, CAPS, CASK, CASP6, CBLC, CBX3, CBX4, CCDC167, CCDC34, CCDC47, CCDC78, CCL11, CCNA2, CCNB2, CCNE1, CCNE2, CCNF, CCT3, CD2, CD48, CD86, CD9, CDC20, CDC25C, CDC45, CDC6, CDCA2, CDCA4, CDH1, CDH11, CDK1, CDK5, CDKN3, CDS1, CDT1, CEACAM5, CEACAM6, CENPE, CENPF, CENPI, CENPL, CEP55, CERS2, CERS4, CERS6, CHAF1B, CHPF, CILP2, CKAP2, CKAP4, CKAP5, CLCN3, CLPSL2, CLSPN, CLTC, CMBL, CNTNAP2, COA6, COL10A1, COL1A1, COL1A2, COL3A1, COL5A1, COL5A2, COL8A1, COMP, COPA, COPB2, CORO2A, COX20, CPSF2, CREB3L1, CREB3L4, CRNKL1, CSE1L, CST1, CST2, CSTF2, CTSD, CXCR4, CYBB, CYP51A1, DAP3, DARS2, DBF4, DCAF13, DCPH1, DDAH1, DDIAS, DENND1C, DEPDC1, DEPDC1B, DHCR24, DHCR7, DHRS2, DHTKD1, DIAPH3, DLGAP5, DNAAF3, DNAH14, DNAJA1, DNAJC1, DNASE2, DPP3, DSN1, DSP, DTL, DTX3L, E2F1, E2F8, EBP, ECT2, EEF1A2, EEIG1, EFNA3, EIF2AK1, ELOVL6, EME1, ENAH, ENPP5, ENSA, EPN3, EPPK1, EPSTI1, ERBB2, ERBB3, ERMP1, ERVMER34-1, ESCO2, ESPL1, ESPN, ESR1, ESRP1, ETNK2, ETV7, EVL, EVPL, EXO1, EZH2, EZR, F11R, F7, FAABTP, FAAP24, FADS2, FAM110A, FAM111B, FANCA, FANCD2, FANCF, FANCI, FBXO22, FBXO45, FCGR1A, FEN1, FGD3, FGFR3, FHDC1, FKBP4, FKBPL, FLVCR1, FN1, FNDC1, FOXA1, FOXM1, FOXP3, FOXRED2, FPR3, FSIP1, FUT8, FXYD3, FZD2, GALNT1, GALNT6, GALNT7, GAPDH, GAPT, GATA3, GBA1, GBP5, GEMIN6, GGCT, GGPS1, GINS4, GJB2, GLYATL1, GMPS, GNPNAT1, GOLM1, GOLT1A, GPR137B, GPR143, GPR160, GPR39, GPSM2, GREB1, GRHL2, GRP, GSKIP, GSPT1, GSR, GSTO2, GTF2IRD1, GTF3C4, GZMA, GZMK, HAGHL, HDAC11, HID1, HM13, HMGB3, HMMR, HNRNPF, HOOK1, HOXC10, HOXC13, HPN, HSP90AA1, HSPA4, HSPH1, HYLS1, IBSP, IDO1, IFI30, IGFL2, IGSF3, IGSF9, IKBKE, IL1RN, IL21R, IL4I1, ILDR1, ILF2, INHBA, INTS7, IQGAP3, IRF6, ISG20L2, ITGA11, ITGAL, ITGB2, KCNJ11, KCNK1, KCNS3, KDELR3, KDM5B, KIF14, KIF18A, KIF18B, KIF20A, KIF22, KIF23, KIF24, KIF26B, KIF2C, KMO, KNSTRN, KPNA2, KRT18, KRT19, KRT8, LAMP3, LAMP5, LAPTM4B, LEO1, LIG1, LILRB4, LIN9, LIPH, LLGL2, LMAN2, LMNB1, LMX1B, LRBA, LRG1, LRRC15, LRRC59, LRRC8E, LRRCC1, LRRN2, LSM4, LSR, LTAP1, LUM, LY86, LYPD3, LYZ, MAD2L1, MAGED1, MAGED2, MAL2, MAP7, MAPK13, MAPK8IP2, MAPT, MATCAP2, MAZ, MBOAT7, MCM10, MCM4, MELK, METRN, MEX3A, MICAL2, MKI67, MLF1, MMP1, MMP11, MMP13, MMP9, MND1, MRPL13, MRPL3, MRPL47, MRPS30, MRPS35, MSH2, MSH6, MSI2, MSR1, MTDH, MUC1, MUC5B, MXRA5, MYB, MYBL2, MYO5B, MYO6, MZB1, N4BP3, NANS, NAT1, NCAPG, NCAPG2, NCAPH, NCEH1, NDC1, NDC80, NEK2, NELL2, NETO2, NFKBIE, NHERF1, NLRP2, NME2, NPNT, NTM, NUAK2, NUCB2, NUF2, NUP210, NUSAP1, NVL, OASL, OCIAD2, OLA1, OLR1, OPN3, ORC1, P4HA3, PAGR1, PAICS, PAK4, PAQR4, PARD6B, PARP1, PARP9, PARPBP, PAX9, PBK, PCCB, PCSK6, PDCL3, PDIA4, PDXDC1, PGAM5, PIK3R2, PKM, PKP3, PLAU, PLAUR, PLD4, PLEK2, PLEKHF2, PLK1, PLS1, PMVK, PODXL2, POGK, POLE2, POSTN, PPAT, PPEF1, PPIL1, PPM1H, PPM1J, PPP1R14B, PRC1, PRDX1, PREX1, PRLR, PRPS2, PRR11, PRR19, PRRT3, PSENEN, PSMA5, PTK7, PTTG1, PXMP4, PYGO2, RAB10, RAB11FIP1, RAB11FIP4, RAB25, RAB31, RAD21, RAD51, RAD51AP1, RAD54L, RALGPS2, RAN, RASEF, RASL11B, RBBP5, RBBP8NL, RCC2, RECQL4, REPS2, RET, RGS10, RGS16, RGS4, RHNO1, RIPPLY3, RMI1, RNASEH2A, RNASET2, RNFT2, RPA3, RPN1, RRM1, RRM2, RSPH1, RTKN2, RUSC1, RUVBL1, RUVBL2, S100P, SAMD12, SAMD9, SCCPDH, SDR16C5, SEC23B, SELL, SEPHS2, SERINC2, SERPINA1, SERPINA11, SERPINA3, SERTAD4, SET, SEZ6L2, SF3B4, SGPL1, SHCBP1, SHROOM2, SIDT1, SIPA1L3, SIX1, SIX4, SKA1, SKA3, SKAP1, SLAMF8, SLC12A8, SLC16A6, SLC1A4, SLC25A10, SLC27A2, SLC29A3, SLC2A1, SLC2A10, SLC37A1, SLC38A1, SLC39A4, SLC39A6, SLC39A7, SLC44A4, SLC4A8, SLC50A1, SLC52A2, SLITRK6, SMC1A, SMC4, SMYD3, SORD, SOX4, SPAG1, SPAG5, SPATA17, SPDEF, SPINT1, SPP1, SPTBN2, SPTY2D1, SQLE, SRMS, SRPRB, SRXN1, SSR1, SSR2, SSX2IP, ST14, ST6GALNAC2, STAP2, STARD10, STAT1, STIL, STIP1, STRA6, STRBP, STYXL1, SUCO, SUGCT, SULF1, SULT2B1, SUSD4, SYAP1, SYNDIG1, SYNE4, SYT12, SYT17, TACC3, TBC1D9, TDO2, TDRKH, TFB2M, THSD4, TIMM17A, TIPRL, TJP3, TK1, TLR7, TMC4, TMC5, TMCO1, TMED10, TMED2, TMEM106B, TMEM106C, TMEM132A, TMEM209, TMEM254, TMEM63B, TMEM63C, TMEM79, TMEM9, TNFSF13B, TNFSF4, TNNT1, TOM1L1, TONSL, TOP2A, TOR3A, TOX3, TPD52, TPM3, TPMT, TPX2, TRIM14, TRIM59, TRIP13, TROAP, TRPM2, TRPS1, TSPAN1, TTC39A, TUBA1B, TUBA1C, TUBB, TUBB3, TUBB4B, TUBG1, TUFT1, TWF1, TYW2, UBE2T, UCP2, UHMK1, UNC5B, VANGL1, VAV3, VDAC1, WDHD1, WDR62, WNT2, XBP1, YIPF6, YWHAZ, ZBTB41, ZBTB9, ZDHHC12, ZMPSTE24, ZNF217, ZNF239, ZNF28, ZNF281, ZNF296, ZNF467, ZNF468, ZNF48, ZNF552, ZNF681, ZNF695, ZNF703, ZNF92, ZNF93, ZP3, ZWILCH, ZWINT

Column: Table4.XLSX-Sheet1-node1
Caption: Click here for additional data file
Genes (33): ATG5, BAX, CALR, CASP8, CD4, CD8A, CD8B, CXCR3, EIF2AK3, ENTPD1, FOXP3, HMGB1, HSP90AA1, IFNA1, IFNB1, IFNG, IFNGR1, IL10, IL17A, IL17RA, IL1B, IL1R1, IL6, LY96, MYD88, NLRP3, NT5E, P2RX7, PDIA3, PIK3CA, PRF1, TLR4, TNF

Column: Table4.XLSX-Sheet1-node2
Caption: Click here for additional data file
Genes (32): ATG5, BAX, CALR, CASP1, CASP8, CD8A, CD8B, CXCR3, EIF2AK3, ENTPD1, FOXP3, HMGB1, HSP90AA1, IFNA1, IFNB1, IFNG, IFNGR1, IL10, IL17A, IL17RA, IL1B, IL1R1, IL6, LY96, MYD88, NLRP3, NT5E, P2RX7, PIK3CA, PRF1, TLR4, TNF

Column: Table1.XLSX-Over-expressed-Gene_Symbol
Caption: Click here for additional data file
Genes (1233): AAGAB, AARD, ABAT, ABCA3, ABCC11, ABHD17C, ABHD2, ABRACL, ACOT4, ACOT7, ACP5, ACSL3, ACTR2, ACTR3, ADAM12, ADAM8, ADAMDEC1, ADCK2, ADGRB2, ADIPOR1, ADM2, AGR2, AGR3, AHCY, AKR7A3, ALCAM, ALDH18A1, ALDH3B2, ALG1, AMACR, ANKEF1, ANKRD22, ANLN, ANOS1, ANXA9, AP1M2, AP1S1, AP1S3, APOBEC3B, APOBR, APOC1, APOC2, APOO, AR, ARF1, ARF3, ARFGEF3, ARHGAP11A, ARHGAP39, ARL1, ARL6IP1, ARMC9, ARNT2, ARSG, ARTN, ARV1, ASF1B, ASPM, ASPN, ATAD2, ATIC, ATP1B1, ATP2C2, ATP6AP1, ATP6V0B, ATP6V0E2, ATP6V1A, ATP8B1, AUNIP, AURKA, AURKB, AZIN1, B3GALNT1, B4GALNT3, B4GALNT4, BAK1, BAMBI, BATF, BCAS1, BCAS4, BCL9, BGN, BICDL1, BIK, BIRC5, BLM, BLNK, BMPR1B, BOLA2, BOLA2B, BPIFB1, BPNT1, BRCA1, BRCC3, BRI3BP, BRIP1, BROX, BSCL2, BSPRY, BST2, BUB1, BUB1B, BUB3, BZW2, C19orf33, C1QTNF6, C2orf15, C3orf52, C3orf80, C4A, C4B, C5AR2, C6orf132, C9orf152, CA12, CABYR, CACFD1, CACNG4, CACYBP, CADM4, CALHM6, CALR, CANT1, CAPG, CAPN13, CAPN9, CAPRIN1, CAPS, CASK, CASP6, CBLC, CBX3, CBX4, CCDC117, CCDC125, CCDC160, CCDC167, CCDC34, CCDC47, CCDC78, CCDC85C, CCL11, CCL3L3, CCL4L2, CCL5, CCN4, CCNA2, CCNB1, CCNB2, CCND1, CCNE1, CCNE2, CCNF, CCNO, CCNP, CCR5, CCT3, CD2, CD24, CD3D, CD3E, CD48, CD52, CD86, CD9, CDC20, CDC25A, CDC25C, CDC45, CDC50B, CDC6, CDCA2, CDCA3, CDCA4, CDCA5, CDCA8, CDCP1, CDH1, CDH11, CDK1, CDK5, CDKN2A, CDKN3, CDS1, CDT1, CEACAM5, CEACAM6, CELSR1, CENPA, CENPE, CENPF, CENPH, CENPI, CENPK, CENPL, CENPM, CENPN, CENPP, CENPU, CENPW, CEP15, CEP55, CERS2, CERS4, CERS6, CETN2, CFAP184, CFAP20DC, CFB, CFL1, CHAF1B, CHEK1, CHPF, CIB1, CILP2, CIP2A, CISD2, CKAP2, CKAP2L, CKAP4, CKAP5, CKMT1A, CKMT1B, CKS2, CLCN3, CLDN3, CLDN7, CLEC5A, CLGN, CLPSL1, CLPSL2, CLSPN, CLTC, CMBL, CNIH2, CNTNAP2, COA6, COL10A1, COL11A1, COL1A1, COL1A2, COL3A1, COL5A1, COL5A2, COL8A1, COMP, COPA, COPB2, COPZ1, CORO2A, COX20, COX6C, COXFA4L3, CPSF2, CRABP2, CRACD, CRB3, CREB3L1, CREB3L4, CRIP1, CRNKL1, CSE1L, CST1, CST2, CST6, CSTF2, CTHRC1, CTSD, CTXN1, CXCL10, CXCL11, CXCL13, CXCL9, CXCR3, CXCR4, CXXC5, CYB561, CYB561D2, CYBB, CYP2B6, CYP51A1, CYRIB, DAP3, DARS2, DBF4, DBNDD1, DCAF13, DCLRE1A, DCPH1, DCTPP1, DDAH1, DDIAS, DEGS2, DENND1C, DEPDC1, DEPDC1B, DERL3, DHCR24, DHCR7, DHFR, DHRS2, DHTKD1, DIAPH3, DIO2, DLG3, DLGAP5, DNAAF3, DNAAF8, DNAH14, DNAJA1, DNAJC1, DNAJC12, DNAJC22, DNALI1, DNASE2, DOK7, DOP1B, DPCD, DPP3, DSN1, DSP, DTL, DTX3L, DYNC2I2, DYNLT1, DYNLT2B, E2F1, E2F2, E2F5, E2F8, EBP, ECE2, ECT2, EDN2, EEF1A2, EEIG1, EFCAB11, EFHD1, EFNA3, EFNA4, EGLN3, EIF2AK1, ELAPOR1, ELL3, ELOVL2, ELOVL6, EME1, ENAH, ENC1, ENPP5, ENSA, ENTPD7, EPCAM, EPN3, EPPK1, EPRS1, EPSTI1, ERBB2, ERBB3, ERCC6L, ERGIC1, ERGIC2, ERH, ERMP1, ERP27, ERVMER34-1, ESCO2, ESM1, ESPL1, ESPN, ESR1, ESRP1, ETNK2, ETV7, EVL, EVPL, EXO1, EXOSC4, EZH2, EZR, F11R, F12, F2R, F2RL2, F7, FAABTP, FAAP24, FADS2, FAHD1, FAM110A, FAM110C, FAM111B, FAM174B, FAM187A, FAM234B, FAM241B, FANCA, FANCD2, FANCF, FANCI, FAP, FBP1, FBXL16, FBXO16, FBXO22, FBXO45, FBXO6, FCGR1A, FCGR3A, FEN1, FGD3, FGFR3, FHDC1, FKBP4, FKBPL, FLVCR1, FN1, FNDC1, FNDC10, FOXA1, FOXM1, FOXP3, FOXRED2, FPR3, FSIP1, FUT2, FUT8, FXYD3, FZD2, GABRD, GALE, GALNT1, GALNT6, GALNT7, GAMT, GAPDH, GAPT, GATA3, GBA1, GBP5, GEMIN6, GFUS, GGCT, GGH, GGPS1, GINS1, GINS2, GINS4, GJB2, GLO1, GLYATL1, GMPS, GNPNAT1, GOLM1, GOLPH3L, GOLT1A, GPR137B, GPR143, GPR160, GPR39, GPR68, GPRC5A, GPRIN1, GPSM2, GREB1, GREM1, GRHL2, GRP, GSKIP, GSPT1, GSR, GSTO2, GTF2IRD1, GTF3C4, GTSE1, GZMA, GZMK, H1-2, H2AC13, H2AC17, H2AC18, H2AC19, H2AC25, H2AC6, H2AC7, H2AC8, H2AX, H2AZ1, H2AZ2, H2BC11, H2BC12, H2BC12L, H2BC21, H2BC5, H2BC9, H3-3A, H3C10, H3C4, H4C11, H4C14, H4C15, H4C8, HACD3, HAGHL, HAMP, HDAC11, HDGF, HELLS, HES6, HGH1, HID1, HJURP, HLA-DQA1, HLA-DQA2, HLA-DQB2, HM13, HMGA1, HMGB3, HMGN1, HMMR, HNRNPAB, HNRNPF, HOOK1, HOXC10, HOXC11, HOXC13, HPN, HPRT1, HSD17B6, HSH2D, HSP90AA1, HSPA1A, HSPA1B, HSPA4, HSPA8, HSPE1, HSPH1, HYLS1, IBSP, IDH2, IDO1, IER3, IFI30, IFI6, IFT22, IGFL2, IGSF3, IGSF6, IGSF9, IKBKE, IL1B, IL1RN, IL21R, IL4I1, ILDR1, ILF2, INHBA, INTS7, IQANK1, IQGAP3, IRF6, ISG15, ISG20L2, ITGA11, ITGAL, ITGB2, JPT1, KCNJ11, KCNK1, KCNK15, KCNK6, KCNS3, KDELR3, KDF1, KDM5B, KIF11, KIF14, KIF15, KIF18A, KIF18B, KIF20A, KIF22, KIF23, KIF24, KIF26B, KIF2C, KIF4A, KIFC1, KLHDC9, KLHL35, KLK4, KMO, KNL1, KNOP1, KNSTRN, KPNA2, KRT18, KRT19, KRT8, LAD1, LAGE3, LAMP3, LAMP5, LAMTOR2, LAPTM4B, LAPTM5, LCP1, LDLRAD4, LEF1, LEO1, LIG1, LILRB4, LIN9, LIPH, LLGL2, LMAN2, LMNB1, LMNB2, LMX1B, LOXL1, LRATD2, LRBA, LRG1, LRRC15, LRRC46, LRRC59, LRRC8E, LRRCC1, LRRN2, LSM12, LSM4, LSR, LST1, LTAP1, LTB, LUM, LY86, LYPD3, LYPD6B, LYPLA1, LYZ, MAB21L4, MACIR, MACO1, MACROH2A1, MAD2L1, MAGED1, MAGED2, MAGOHB, MAL2, MANEAL, MAP7, MAPK13, MAPK8IP2, MAPT, MARCKSL1, MARVELD2, MARVELD3, MATCAP2, MATN3, MAZ, MB, MBOAT2, MBOAT7, MCM10, MCM2, MCM4, MDK, MELK, METRN, MEX3A, MFAP2, MICAL2, MICOS10-NBL1, MIF, MIS18A, MISP, MKI67, MLF1, MLPH, MMP1, MMP11, MMP13, MMP9, MND1, MREG, MRPL13, MRPL14, MRPL17, MRPL24, MRPL3, MRPL42, MRPL47, MRPS23, MRPS30, MRPS34, MRPS35, MSH2, MSH6, MSI2, MSMB, MSR1, MST1R, MTCH2, MTDH, MTFR2, MUC1, MUC5B, MXRA5, MYB, MYBL2, MYCBP, MYO5B, MYO6, MZB1, N4BP3, NACC1, NANS, NAT1, NAT14, NAXE, NCAPG, NCAPG2, NCAPH, NCEH1, NCOR2, NDC1, NDC80, NDUFAF6, NECTIN2, NEIL3, NEK2, NELL2, NETO2, NEU1, NEURL1, NFKBIE, NHERF1, NINJ1, NIPSNAP1, NKAIN1, NLN, NLRP2, NME1, NME2, NPNT, NQO1, NREP, NTM, NTPCR, NUAK2, NUCB2, NUF2, NUP210, NUPR2, NUSAP1, NVL, OAS1, OAS2, OAS3, OASL, OAZ3, OCIAD2, OCLN, OIP5, OLA1, OLR1, OPN3, ORC1, ORC6, OVOL1, OVOL2, P3H4, P4HA3, P4HB, PACC1, PAFAH1B3, PAGR1, PAICS, PAK4, PAK6, PAQR4, PARD6B, PARP1, PARP9, PARPBP, PAX9, PBK, PCCB, PCLAF, PCNA, PCSK6, PDCL3, PDIA3, PDIA4, PDIK1L, PDXDC1, PDZD11, PFN2, PGAM5, PIERCE1, PIGM, PIGU, PIGX, PIGY, PIK3R2, PIMREG, PITX1, PKIB, PKM, PKMYT1, PKP3, PLAAT2, PLAAT4, PLAU, PLAUR, PLD4, PLEK2, PLEKHF2, PLGRKT, PLK1, PLK4, PLPP2, PLPP4, PLS1, PMAIP1, PMVK, POC1A, PODXL2, POGK, POLE2, POLR1G, POLR3K, POSTN, PPAT, PPEF1, PPIL1, PPM1H, PPM1J, PPP1CA, PPP1R14B, PPP2R2C, PPP4C, PPT1, PRC1, PRDX1, PRELID3B, PREX1, PRLR, PRPS2, PRR11, PRR15, PRR15L, PRR19, PRR36, PRRC1, PRRG4, PRRT3, PRSS8, PRUNE1, PRXL2B, PSENEN, PSMA5, PSMD14, PSME2, PSPH, PSRC1, PTK6, PTK7, PTPA, PTTG1, PXMP4, PYCARD, PYCR1, PYCR3, PYGO2, QPRT, RAB10, RAB11FIP1, RAB11FIP4, RAB19, RAB25, RAB26, RAB27B, RAB31, RAB3D, RAB8A, RABIF, RAC2, RACGAP1, RAD21, RAD51, RAD51AP1, RAD54L, RALGPS2, RAMACL, RAMP1, RAN, RASEF, RASL11B, RBBP4, RBBP5, RBBP8NL, RBM47, RCC1, RCC2, RDM1, RECQL4, REEP6, REPS2, RET, RGS10, RGS16, RGS4, RHNO1, RHOD, RHOH, RIBC2, RIIAD1, RIPPLY3, RMI1, RMI2, RNASEH2A, RNASET2, RND1, RNF187, RNFT2, ROGDI, RPA3, RPL26L1, RPL39L, RPN1, RPN2, RPS10-NUDT3, RRM1, RRM2, RSAD2, RSPH1, RTKN2, RUSC1, RUVBL1, RUVBL2, S100A11, S100A14, S100P, SAC3D1, SACK1D, SACK1E, SACK1H, SAMD12, SAMD9, SAPCD2, SBK1, SCCPDH, SDC1, SDHC, SDR16C5, SDS, SDSL, SEC11C, SEC23B, SELENOI, SELL, SELPLG, SEPHS2, SERINC2, SERPINA1, SERPINA11, SERPINA3, SERTAD4, SET, SEZ6L2, SF3B4, SFN, SFXN1, SFXN2, SGO1, SGO2, SGPL1, SHCBP1, SHISA2, SHROOM2, SHTN1, SIAH2, SIDT1, SIPA1L3, SIX1, SIX4, SKA1, SKA2, SKA3, SKAP1, SLAMF8, SLC12A8, SLC16A3, SLC16A6, SLC1A4, SLC25A10, SLC25A15, SLC27A2, SLC29A3, SLC2A1, SLC2A10, SLC35A2, SLC35D4, SLC37A1, SLC38A1, SLC39A11, SLC39A4, SLC39A6, SLC39A7, SLC39A9, SLC44A4, SLC4A8, SLC50A1, SLC52A2, SLC52A3, SLC7A5, SLITRK6, SMC1A, SMC4, SMIM14, SMIM15, SMIM22, SMKR1, SMPDL3B, SMS, SMYD3, SNRNP25, SNRPD1, SNRPD3, SNRPE, SORD, SOX12, SOX4, SPA17, SPAG1, SPAG5, SPARC, SPATA17, SPC24, SPC25, SPDEF, SPINT1, SPINT2, SPP1, SPTBN2, SPTSSB, SPTY2D1, SQLE, SRARP, SRD5A3, SRMS, SRP9, SRPRB, SRXN1, SSR1, SSR2, SSX2IP, ST14, ST6GALNAC2, STAP2, STARD10, STAT1, STIL, STIP1, STMN1, STMND1, STRA6, STRBP, STYXL1, SUCO, SUGCT, SULF1, SULT2B1, SUSD3, SUSD4, SYAP1, SYCE3, SYNDIG1, SYNE4, SYNGR2, SYT12, SYT13, SYT17, SYT7, TACC3, TBC1D9, TCEA3, TDO2, TDRKH, TEDC2, TENT5C, TESMIN, TFB2M, TFF1, TFF3, TGIF2-RAB5IF, THOC3, THSD4, THY1, TIMELESS, TIMM17A, TIMP1, TINCR, TIPRL, TJP3, TK1, TLCD1, TLR7, TMBIM6, TMC4, TMC5, TMCO1, TMED10, TMED2, TMED3, TMED9, TMEM106B, TMEM106C, TMEM125, TMEM132A, TMEM141, TMEM14A, TMEM209, TMEM229B, TMEM238, TMEM254, TMEM265, TMEM33, TMEM54, TMEM63B, TMEM63C, TMEM79, TMEM9, TMEM97, TNFAIP6, TNFRSF12A, TNFRSF18, TNFSF13B, TNFSF4, TNNT1, TOM1L1, TONSL, TOP2A, TOR3A, TOX3, TPD52, TPM3, TPMT, TPRN, TPX2, TREM2, TRIB3, TRIM14, TRIM59, TRIP13, TROAP, TRPM2, TRPS1, TSPAN1, TSPAN13, TSPAN33, TSTD1, TTC39A, TTC9, TTK, TTLL12, TUBA1B, TUBA1C, TUBB, TUBB3, TUBB4B, TUBG1, TUFT1, TWF1, TXNDC17, TYMS, TYW2, UBD, UBE2C, UBE2N, UBE2S, UBE2T, UCP2, UGDH, UGGT1, UHMK1, UHRF1, UNC5B, UQCC2, VAMP8, VANGL1, VAV3, VCAN, VDAC1, VOPP1, VWA2, WDHD1, WDR62, WDR76, WNT2, WNT7B, XBP1, YIPF6, YWHAZ, ZACN, ZBTB41, ZBTB42, ZBTB9, ZDHHC12, ZG16B, ZMPSTE24, ZMYND10, ZNF217, ZNF239, ZNF28, ZNF281, ZNF296, ZNF367, ZNF467, ZNF468, ZNF48, ZNF552, ZNF681, ZNF695, ZNF703, ZNF92, ZNF93, ZNRF2, ZP3, ZWILCH, ZWINT

Column: Table6.XLSX-Sheet1-Genes
Caption: Click here for additional data file
Genes (32): ATG5, BAX, CALR, CASP1, CASP8, CD4, CD8A, CD8B, CXCR3, EIF2AK3, ENTPD1, FOXP3, HMGB1, HSP90AA1, IFNB1, IFNG, IFNGR1, IL10, IL17RA, IL1B, IL1R1, IL6, LY96, MYD88, NLRP3, NT5E, P2RX7, PDIA3, PIK3CA, PRF1, TLR4, TNF
